Paper: PMC4757557
Source: Rummagene, which extracts columns of genes from supplementary tables. Genes are given as human symbols even where the study used another organism, and not in the table's order.

Column: pone.0148346.s010.docx-0-Gene
Caption: 6%, variants affecting the splicing (9; 4%) and also affecting to ncRNAs (1; 0.5%) (**S5 Table**)  The mutated genes detected by target-resequencing.(DOCX)  Click here for additional data file
Genes (52): AKAP13, ALPK3, AREL1, ARID2, BICD1, BRINP3, CACNA1E, CELSR1, COL11A2, CSMD1, CSNK1A1L, CUBN, CYB5D2, DCTN1, DDR2, DNAH9, EPPK1, EWSR1, FILIP1L, FLG, GPR158, HERC1, HMGCR, KMT2C, KRAS, MAX, MDN1, MYCBP2, NAV1, NGLY1, NR4A2, OBSCN, PAPPA2, PKD1L2, PRPF8, PRUNE2, PTPRT, RYR3, SI, SMC1A, SRRM2, STAG2, TENM2, TLCD4, TRIM48, TTLL5, U2AF1, UNC5B, USP9X, WAC, ZAN, ZNF518B

Column: pone.0148346.s007.docx-0-Annotated_Gene
Caption: FLT3 (carrying 2 mutations), GJB7, HMGCR, KIAA0317, MDN1, NR4A2, ORC3, PRICKL2, PTPRT and ZNF518B (**S2 Table**)  Mutations detected by whole exome sequencing in the study cohort.(DOCX)  Click here for additional data file
Genes (48): ALPK3, APPL1, AQP6, AREL1, ATP2A3, ATXN3, BRCA2, CCDC142, CCDC27, CRIP3, CSNK1A1L, DACH2, DTNA, EPB41L4A, ETNK1, FAM171A1, FBLN1, FILIP1L, FLT3, GJB7, GPRIN2, HMGCR, KIF14, MDN1, MIS18BP1, MROH9, MSR1, NR4A2, NUCLEOLIN, ORC3, PPP1R16B, PRICKLE2, PTPRT, RECQL5, RESF1, RFK, ROCK1, SARNP, SLC35A5, SULT6B1, SUPT20HL2, TFPI2, TIAM2, TMBIM4, TTN, UBR2, USP6, ZNF518B

Column: pone.0148346.s009.docx-0-Gene
Caption: in S3 Table and the genes included in the targeted resequencing are described in **S4 Table**  Genes included in the targeted resequencing.(DOCX)  Click here for additional data file
Genes (91): ABL1, AFF2, AKAP13, ALPK3, AREL1, ARID2, AURKB, BAG2, BICD1, BRINP3, CACNA1E, CACNA2D3, CELSR1, CNOT3, CNTN5, COL11A2, CSMD1, CSNK1A1L, CUBN, CUL3, CYB5D2, DCT, DCTN1, DDR2, DIS3, DNAH9, DNPEP, EPHB1, EPPK1, ETV6, EWSR1, FAM171A1, FBLN1, FILIP1L, FLG, GJB7, GPR158, HDX, HERC1, HIVEP1, HMGCR, IKZF1, KIDINS220, KMT2C, KRAS, KRTAP26-1, LYN, MAX, MDN1, MLC1, MYCBP2, NAV1, NGLY1, NOS1, NR4A2, OBSCN, OR11H12, OR5H6, ORC3, OVGP1, PAPPA2, PHF6, PKD1L2, PRICKLE2, PRPF8, PRUNE2, PTPN11, PTPRG, PTPRT, RBKS, RP1L1, RUFY1, RYR3, SEMG2, SHQ1, SI, SMC1A, SMC3, SRRM2, STAG2, TENM2, TLCD4, TOP3B, TRIM48, U2AF1, UNC5B, USP9X, VCAM1, WAC, ZAN, ZNF518B
